Source: Rummagene, which extracts columns of genes from supplementary tables. Genes are given as human symbols even where the study used another organism, and not in the table's order.

Genes (15): CCN1, CCN4, COL1A1, FGF23, GPNMB, ITGAV, ITGB2, ITGB5, MEPE, MMP12, MMP2, MMP9, TIMP4, TNFRSF11A, TRRAP
Column: ti-35-10161.nxml--A_Plasma_protein

Paper: PMC9487521
